Paper: PMC11457089
Gene lists read by software from the paper's tables and supplementary files (Rummagene). Names were converted to human gene symbols, whatever the organism studied; row order is not kept.

Column: jkae188.nxml-Table_1-Gene
Genes (10): APLP2, APOD, HTR1D, DRD2, ASCL1, EIF2AK3, PYGB, NPHS1, PTCH1, C8A
